Paper: PMC7328517
Source: Rummagene, which extracts columns of genes from supplementary tables. Genes are given as human symbols even where the study used another organism, and not in the table's order.

Column: supp_gad.335794.119_Supplemental_Table_S3.xlsx-bone_specific_genes-Bone_Genes
Caption: Supplemental Material
Genes (111): MSANTD3, SET, KRT81, MLLT11, PPP1R35, CEMIP, COL6A3, RPL38, LOXL3, EIF4E, CEP55, EHD2, PDGFRL, HIGD1A, COL6A2, HOXC9, MATN3, TSPAN9, TNC, COL5A1, CYCS, HRAS, ITGB7, COPZ2, FN1, WDR12, CLMP, MBLAC2, KCNAB2, HMGN5, HNRNPA1L2, JOSD2, CACNA2D4, MRPL52, SDHD, LTBP2, MRPS31, MMP2, CCN2, RHEB, UCN, TIMM8A, TRIP13, DCLRE1B, COL12A1, CTHRC1, EXO1, CENPA, CLK4, NIP7, LOX, PAK1IP1, ACTR8, CLP1, THBS1, VRK1, ATG4C, PCOLCE, OGFOD2, MMP3, COL8A2, STRIP2, MAGEB2, HAPLN1, LTBP1, KIF23, PRPF18, LOXL1, CDKN3, MMADHC, OTULIN, CDC6, HELLS, TGFB1, ADPRHL1, AURKB, H4C3, CTSD, USP45, ANXA6, DRAP1, AXL, COL6A1, CSF1R, PHF19, EMP3, CLEC11A, RASGRP4, FUT4, GTSF1, MMP13, ULBP2, SRP9, MSRB3, NNMT, NPM1, ADAMTS2, PLCB2, SGO1, RPS27, RCN3, COL11A1, SDF4, RAB23, RSL24D1, TPMT, COL1A1, COL8A1, UBE2V2, GAPDH, ZNF286A
